Gene lists read by software from the paper's tables and supplementary files (Rummagene). Names were converted to human gene symbols, whatever the organism studied; row order is not kept.

Genes (8): MT-CYB, MT-ND1, MT-ND2, MT-ND3, MT-ND4, MT-ND4L, MT-ND5, MT-ND6
Column: pone.0227603.s010.docx-0-Genes; pone.0227603.s011.docx-0-Log_RQ
Caption: Fig 4 and **S10 Table**  OXPHOS complex-I subunits and complex-III encoding gene expression profiling.(DOCX)  Click here for additional data file

Paper: PMC6961948
